Paper: PMC12619835 (part 1 of 10)
Source: Rummagene, which extracts columns of genes from supplementary tables. Genes are given as human symbols even where the study used another organism, and not in the table's order.

Column: 41467_2025_66007_MOESM3_ESM.xlsx-SERPINB5_GW_MS_Hits-Gene
Genes (390): PRKDC DDX46 ADAR PNKD MRPS33 MRPS27 ATP13A1 MRPS5 DNAH8 ACBD5 MAP4 SEC61A1 MRPS7 RPS25 TF KRT17 MRPS21 NDUFB10 NUP205 ERLIN2 APOB CUL1 GNA12 RALA RPTOR RPS15A EEF1G SFXN3 DHX29 TCIRG1 WWP1 SSR3 EIF3B PLEC HERC2 SRSF1 RPL24 ARHGAP20 SERPINA7 JUP TARDBP RPS13 OCIAD2 OSBPL8 HBA1 PUF60 SMU1 MTCH2 MAGT1 IQGAP3 TMED2 MRPS2 SRSF3 PHB1 RAB10 LMNB1 MRPS14 DSC1 NDUFA7 COXFA4 STT3A ZNF232 CPSF1 COX5B LRPPRC SUB1 HNRNPR RRAS IKBIP NUP133 LUM PARP4 TMEM209 SAMM50 HKDC1 PRPF8 GSN TOR1AIP1 MRPS28 OSTC TMED10 MRPS11 MRPS24 RPSA KRT6B NDUFV2 S100A10 ADNP LTF HNRNPM GTF2I DPY19L1 MRPS25 TMCO1 WWP2 MRPS16 RAE1 HADHA CASP14 MYOF NUP85 MYH9 MMGT1 MTUS1 BAIAP2L1 SNRPD2 PRPF6 POLDIP3 MLEC RBP4 CYB5R1 PRPF19 RALYL G3BP2 SLC25A12 ALYREF CHIA LMNA SYPL1 ITIH1 MCU RANBP2 PABPC1 PCBP1 TOMM40 SF3A3 MRPS35 IGF2BP3 MATR3 TMEM33 SERPINF2 HADHB FAM120A SNRPD3 HTATSF1 TOMM22 NDC1 PGAM5 RPL13 PPIE NFKBIZ POLR2A EIF3E CYC1 EMC1 PYCR1 VCL AHSG RPL27A TRIO TLN1 PZP NUP155 MRPS9 DDX3X RRBP1 COX7A2L DAP3 AFP VAPB SF3A1 ATAD3A UQCRFS1 OSBPL3 RBM39 EMC7 FAF2 ACTA1 HNRNPD RPL15 TUBG1 DNAJC11 ERLIN1 CHD4 CEP170 POLR2E MAN2A1 NOMO3 PARP1 ZC3H4 ATP2A2 ATP6V0D1 APOA1 DHCR7 SHBG HBD DGAT1 ALB F13A1 VDAC1 RPN1 TPI1 S100A9 COX5A SSBP1 NUP153 UQCRC2 MRPS10 NUP62 TGM3 DSTN SUPT6H FBXO11 CYSTM1 DSG2 UQCC3 MRPS26 SF3B3 C3 GPHRB MRPS6 KLF5 APOOL HNRNPAB NUP50 FBLN1 DERL1 RPS10 TPR SERPINF1 ATP5PB EMC2 VTN ELOVL1 HM13 SRSF10 ACTB EIF3F SUPT16H C9 RPN2 CLEC3B EFTUD2 CHMP1A PTBP2 FLNA UBTF SLC25A6 TMPO RPL31 GLG1 KNG1 CCDC127 CPT1A UQCRB NUP107 SLC25A3 MRPS34 SFXN1 PTDSS1 TFAM PYCR2 STOML2 MRPS31 FUS TMED9 AHNAK2 UQCRQ EMC4 DAD1 COX4I1 SEC11A DDX17 EIF3A RUVBL1 RPS19 UQCRC1 UQCR10 TRAF7 RPS16 MRPS15 TOP1 MRPS23 KPNB1 SRSF7 ALDH3B1 BLTP2 NUP88 MRPS17 AFG3L2 HSD17B4 TMEM205 AGPAT5 SLC35B2 FLNC VDAC3 RAP1B USP9X NUP93 SSR1 ITIH3 TEAD1 VIM MYL6 RUVBL2 MBOAT7 SLC25A10 SNRPE VDAC2 CRNKL1 VAPA SSR4 ALDH3A2 MGST3 GATAD2B AHNAK TMED4 PFN1 ITIH2 TOMM20 DNAJA1 SCD NUP35 BCAP31 NDUFA13 EPHA2 ABCD3 ENDOD1 OCIAD1 GFAP SLC25A13 SLC25A5 MGST2 A2M SNRNP200 CANX FGA MRPS22 DDOST RPS20 SERPINC1 SLC25A1 OASL MOGS DECR2 KRT16 SLC25A24 GHITM NUP214 PTBP1 IMMT COX7A2 ISY1 LRRC59 NUP160 SURF4 HACD2 CDC5L PHB2 COX6C CEACAM6 APLP2 LBR SEC61B SF3B4 RBMX HNRNPU NNT KHDRBS1 CHCHD1 RDX YAP1 AIFM1 KRT13 CHTOP EIF3L TRIM27 DDX5 HGFAC RPS23 NUP98 EIF3G KTN1 RBM14 U2SURP LRRC1 DEK RBBP7 MRPS18B VCP RALY NUCLEOLIN GC APOE KRT73 SLC2A1 RANGAP1 NDUFS1 FN1 RAB5C

Column: 41467_2025_66007_MOESM3_ESM.xlsx-SERPINB5_TF_Screen-Gene
Genes (1430): HSFY2 HEY1 TBX22 ZSCAN9 TFDP2 ZNF587 FOXJ1 NR3C1 ZFX ZBTB17 ZNF683 CREB5 ZIK1 SCRT1 EOMES ZFP36L1 OLIG1 GLIS1 ZNF701 ZNF354C ZNF732 NFX1 GSC HSF1 TBX3 TFCP2 ZNF213 HLX BATF3 TBX5 SETDB1 RUNX1 FLI1 GMEB2 POU3F4 MESP1 PRDM16 ZNF676 GSX1 MECOM ZSCAN10 MNX1 RXRB TSC22D2 TFAP2D ZNF211 YBX3 THAP10 ZNF221 SOX8 BBX CREB3L1 ZKSCAN3 ZNF560 ZNF17 HSFX2 FOXE1 NFATC2 ZNF653 ZFPM2 ZNF648 IRF4 ARID4A KLF11 FOSL1 KLF10 ZNF668 THAP1 TCF15 BARX2 ZNF655 ASCL4 SNAI3 ZNF586 FOXP1 HNF1B ZNF195 ZNF347 EN2 OLIG3 ZNF563 RAX NFE2L1 ZBTB10 ETV1 HDX ZNF134 FOXP4 LHX3 ZFP42 FOXD4L5 TBX19 PAX1 ZNF77 GATAD2B LEF1 ZNF490 ZNF18 ZNF566 ZNF536 FOXP3 TCF7 ZNF692 MAFB E2F5 ZNF333 ZNF800 CERS4 ZBED3 ZNF212 RFX3 HMX3 MAFK POU4F1 ZNF513 ZKSCAN2 ZPR1 ZNF461 ZNF75D ZNF764 ISX PPARD ATF4 ZNF615 KLF14 SIX6 ZNF57 VDR ZNF37A MYNN ZNF175 ZNF136 NR1D1 ZNF865 E2F1 PAX3 ZNF367 KLF3 ZBTB25 CTCFL DBX2 OVOL1 OVOL2 MYC KDM5C JUND TCF21 MIER3 MYB MEOX1 DMRTA2 SPDEF NPAS4 KLF15 ESRRB CEBPB ZNF33A IRF2 ZNF184 ZBTB49 VSX1 ZNF276 CLOCK ZNF169 CERS2 ZFP92 ZNF672 BATF HNF1A BARX1 FOXA2 ZNF180 ZNF419 ZNF772 ZNF300 ZNF425 ZNF417 NPAS1 POU6F1 ZNF420 POU5F1 REL HOXA1 ZNF765 HOXC13 ZNF200 RFX2 SALL3 ZNF429 ZNF691 VEZF1 MEIS2 ZNF789 PPARA MEF2B ZNF430 RFX4 ZNF577 ZNF267 TBX15 ZNF555 ZNF641 POU6F2 HHEX ZNF530 TFEB ZNF283 PKNOX1 LITAF VSX2 EN1 ZNF74 CREB3L4 PRDM14 TCF7L2 ZNF879 ZNF93 ZNF596 ELF4 ZNF624 ZNF484 ARNT2 ATF1 RERE ZNF571 THAP8 ZSCAN30 ALX3 ZBTB42 MYBL1 ZBTB46 ZNF45 HOXC5 DDIT3 ELK4 PRDM4 SP140 POU3F1 ZNF784 VAX2 MYOD1 GRHL3 PAX4 ZNF117 STAT1 TFAP2A HBP1 PAX7 SOX9 ZNF736 HIVEP2 ZNF3 NFATC1 MXI1 LYL1 MXD4 DUXA BSX ZNF808 ZFP69 FOXO6 BHLHA15 NHLH2 CDX2 REPIN1 ZNF680 HES5 ATF7 ZNF510 ZNF334 KLF9 FERD3L ZNF714 TCF3 ZNF710 SP5 NR6A1 ZNF397 ZNF696 PRDM12 ZNF570 L3MBTL1 ZNF716 MTA2 EVX1 LHX8 ZNF30 ZNF205 ZNF317 ZNF540 KLF8 THRA IKZF3 ZNF433 NFKB1 GATA6 HOXA2 TULP4 SEBOX SMAD6 ZBTB44 ZNF189 TEAD3 YY1 BHLHA9 ADNP ZIC4 ZNF496 ZNF780B CDX4 ZBTB21 ZNF100 ZNF396 ZNF768 ZNF70 ZNF224 TFDP1 TERF1 MYCN CSDC2 ZBTB48 ZFP37 NR1D2 ETV5 IRX6 EMX2 PGR ZNF182 SMAD4 POU2F3 ZNF277 PCNA PIAS3 ZNF528 PRDM5 E2F6 POLR2D HOXD12 LHX4 EAF2 RORA DMRTA1 ZNF572 HES4 RELB ZNF354B USF1 SMAD2 KLF7 ZNF799 ZNF266 ZBTB12 PROX1 ZFHX3 TAL1 ZNF639 RELA ZNF493 ARID1A SOX7 SETDB2 ZFP2 CAMTA2 ID3 ZNF8 BHLHE23 ZNF335 GATA5 ZNF112 ZIC3 ZSCAN23 ZNF526 NR1I2 ZNF440 ZNF600 TFAM ZNF516 ZSCAN1 MEIS3 LIN28B SOHLH1 TBR1 HES3 RCOR3 ZNF581 ZNF251 ZNF202 HES1 ZNF700 PDX1 ZSCAN26 ZNF345 ZMIZ2 ZNF160 DMRTC2 DLX6 ZNF565 ZZZ3 BHLHE22 FOXB1 TERB1 LEUTX KLF12 OSR1 ZNF485 ZNF593 SOHLH2 ZNF737 NR2F6 ZNF517 ZXDC ZIC1 ZNF681 MTA1 NR0B1 ZNF114 ZNF32 ZBTB35 PRDM15 ZNF384 ZNF575 NEUROD2 MEF2C ZNF776 OTX2 POLR2A LMX1A NEUROG2 MTA3 ZNF667 ZNF783 KDM5A ZNF543 ZFP57 ZNF793 MYBL2 SMAD9 FOXJ3 ZFP64 NR2E1 PRDM6 HMG20A ZNF28 ZNF583 ZNF787 ZNF614 RFX1 KLF6 ZEB2 ZNF318 ZNF454 HOXA11 ZNF322 ZNF382 PRDM8 ZNF507 BACH1 E2F3 POU2F2 IRF8 ZNF514 ZNF132 ZNF311 HOXA5 ZBTB33 FIZ1 ZNF606 MBD2 ZIC2 ZNF529 PIAS4 ZNF521 ZNF445 ZNF407 ZNF579 NR5A2 MEOX2 ST18 EBF3 RPA3 ZNF688 TULP3 TBXT MAX ARNT ZNF233 NFE2L2 KDM5B NR2E3 JUN FOXD4L1 PITX2 CREB1 NEUROG3 ZNF460 ZNF226 ZNF564 ETS2 ZNF878 TBX1 PATZ1 ZNF658 RXRG ZNF135 ZNF473 TCF23 ZNF155 ZNF775 GTF3A EGR3 STAT4 GATA4 SATB2 POU3F2 ZNF816 ZBTB16 SATB1 HOXB2 ZNF695 ZNF782 ZNF10 HOXC11 HMBOX1 HOXD3 ZNF282 ZNF394 ZBTB24 ZNF875 HOXD8 ZNF621 ZNF138 ZSCAN2 ZNF687 WT1 ZNF483 HMX1 ZNF48 TGIF2LX PPARG FOXI1 ZNF556 ZXDA ZNF431 ZNF92 MYRF E2F8 FOXM1 PAX2 TOX2 ONECUT1 PKNOX2 ZNF492 ZNF254 SP6 ZNF148 HMGXB3 ID1 ESRRG MIXL1 ZBED1 INSM1 ZNF268 PRRX2 GABPA ZNF777 ZFP36 MAZ ZNF766 ZNF24 JDP2 ASCL1 ZNF541 MNT ZSCAN31 HOXA7 ZNF410 ZNF2 PAX8 KLF5 ESX1 ZNF780A DMRT3 MEIS1 SOX18 TLX3 MYSM1 ZFP62 TP63 ID4 NFYC THAP9 ZNF660 POU2F1 ZBTB43 IRX1 HOXA6 HIC1 THAP7 SP9 HES2 ZNF652 ZNF625 ZNF503 ZFP90 SOX21 THAP6 ZNF582 HESX1 HOXD13 FOXN1 CREB3L2 ZNF415 NFKB2 KLF17 ZNF589 TERF2 MLX HOXD11 TOX4 EGR1 TSC22D4 ZNF331 ISL1 ZNF296 UNCX NFYB ESR1 ZNF35 HINFP L3MBTL4 ZNF19 ZNF827 ZNF43 RUNX3 EBF4 ZNF157 PLAG1 BCL6B RARG TP53 POU1F1 FOXQ1 ZNF154 ID2 ZNF143 ZSCAN16 BNC2 ZGLP1 ZNF225 ZNF627 ZNF580 ZNF791 MBD3 ARID5A ZNF468 MSGN1 SOX5 DLX2 MITF ZNF90 HMGB1 ZNF550 FOXD2 ZFP28 ZFY RORB TOX ZNF7 CTCF ZNF527 ZNF248 ZNF253 ATOH7 TFAP4 CREB3L3 FOXL1 MAFA ZNF442 PRDM2 SPI1 HOXA13 ZNF844 ZBED4 MXD3 ZNF814 ZNF98 ZNF177 ZNF337 ZNF547 ZFP3 ZBTB7A IRF5 ZNF786 ZNF491 ZNF391 ZNF699 THAP12 ELF1 SMAD1 ZNF585A ZNF141 TFCP2L1 ZNF222 FOXO4 NHLH1 FOXK2 ATOH8 ZNF792 ZNF80 FOXD1 SIX1 ZNF26 YBX2 ZBTB40 ZNF845 HAND2 SNAI1 AR LCOR ZSCAN25 HNF4G ZHX2 LMX1B ZNF232 ETV7 FOXN4 CERS5 SNAI2 ZNF785 CREBL2 ZFP30 LHX2 FOXJ2 HMGB3 ZNF263 ZNF706 BHLHE41 GZF1 LHX5 HOXB4 SIX4 ZIC5 ATF6 GLI2 ZNF341 FOXE3 MAFF ZNF675 ZNF239 FEV ZNF230 ZNF197 ZNF774 HOXB6 HMGB2 ZNF805 TP73 SOX4 FEZF2 NR2C1 ALX4 NR2F1 MYF6 ZNF678 ZNF551 ZFPM1 HOXA3 NFIX PLAGL1 FOXR2 ZNF662 NR2F2 TFE3 NKX3-1 SREBF1 RNF138 MEF2D FOXB2 MEF2A ZNF709 SP2 CUX2 TEAD2 PROP1 SALL2 GATA2 TSHZ1 ELK1 ZNF287 NRL NR4A3 ARID2 ZNF749 PITX1 ZNF534 PBX3 CSDE1 DRGX ZNF574 IKZF1 DLX3 ZNF320 ZNF562 HIC2 SOX13 E4F1 ARID3C TOX3 CERS3 NRF1 SMAD7 EGR4 OTX1 GSC2 BARHL1 ZNF304 NFIA STAT5B ZNF14 HOXD10 RAX2 ZNF813 ZNF619 MSX1 ZNF836 ZNF432 HOXC9 GCM1 ZNF79 ZXDB HOXB9 ZNF664 ZNF362 ZNF626 DMBX1 ZNF75A SP140L GBX1 ZNF479 USF2 PIAS2 TBX2 TCF12 SHOX ZNF557 TEAD1 ZNF705D ZNF610 ZNF471 ZNF713 TSC22D3 FOXG1 MYOG NFYA HOPX ZBTB6 HIF1A SMAD3 ZFP14 TGIF1 ZBTB7B SMAD5 TBX6 ZBTB37 BARHL2 ZNF708 HOXC4 TULP2 ARID1B SALL4 SPZ1 SCX ZMIZ1 THAP4 FIGLA MSX2 ZNF324B STAT3 NR4A2 PIAS1 TTF1 ZNF12 NCOR1 ZNF705A ZNF257 HOXB8 ZNF416 ZNF25 HOXB13 ZNF85 ZBTB34 ZNF343 HSF2 ZNF831 NR4A1 ZNF630 PAX5 FOSB ZNF81 NR1I3 ZHX3 HOXC6 ZBTB2 HOXB7 ZNF778 DNAJC2 THRB ZNF124 GLI1 ZNF256 MYCL ZNF532 ZNF544 ZIM3 AHR THAP11 SP7 RREB1 MGA CREM ZBTB1 ZBTB45 ZNF689 ZNF443 ZNF329 ZNF250 CDK9 MYT1L TLX1 ZNF500 ZNF208 ZSCAN4 ZNF506 ZNF286A DLX4 EMX1 TGIF2 ZSCAN22 SOX11 TBX4 ZNF616 ZNF99 ZNF426 IRF3 ZBTB11 ZNF697 NFE2 DMRT1 NFXL1 PLAGL2 MBD4 ZBTB32 ZNF770 VENTX ONECUT3 ZBTB4 FOXD4L6 STAT5A ZNF717 JARID2 HMG20B NEUROG1 CRX ZNF20 ATF2 ZNF674 GLI4 VAX1 ATF6B ZNF423 TFEC ELK3 ZNF439 SOX3 BACH2 IRF7 ZNF684 FOXC2 HMX2 NEUROD4 ZNF746 INSM2 POU5F1B SP3 ZFP91 NR1H3 ZNF33B DMTF1 USF3 MESP2 GCM2 ZNF613 ZNF554 ATF5 ZNF215 CBFB ZSCAN29 SNAPC4 LHX1 ZNF501 MECP2 TWIST1 CEBPD MSC NFIC ONECUT2 SOX17 ZNF790 SPIB ZNF292 TLX2 TWIST2 NR3C2 TFAP2E ZNF34 ZNF275 ZNF480 ZNF140 ARGFX NOTO ZNF549 OVOL3 ETV2 SOX6 DLX1 LHX6 TFAP2B RUNX2 ZFP41 ZNF41 MLXIPL ZNF599 ZNF84 ZNF623 TBX10 ZNF584 MXD1 ZNF629 SRY ZFP69B SOX1 CDK1 ZNF22 HIVEP3 FOS CEBPA GATA1 ZNF649 ARX HEYL ZNF71 GSX2 ZNF620 PROX2 ZKSCAN7 IRX2 FEZF1 NPAS3 ZNF219 PAX9 ZNF281 HSF4 PITX3 RHOXF1 MAFG ZNF383 ZNF16 LCORL ZNF91 IRX5 ZNF519 TEF ZNF846 ELF5 CEBPZ PHOX2A ZNF107 ZNF665 TADA2A POU4F2 ZNF823 PBX1 RCOR1 FOXF1 ZNF576 ZNF512B HOXC12 ZKSCAN8 ZSCAN5A MZF1 ISL2 ZNF280D RPL9 FOXC1 SCRT2 ZNF229 NCOR2 KLF16 IKZF5 HOXB5 ZNF284 NEUROD1 ZBTB41 FOXD4 SOX15 ZNF444 ATF3 ZBTB3 AHRR ZNF711 PRDM1 SOX2 TEAD4 ARID3B HOXD4 ZBTB14 HES6 NFATC4 ZHX1 ZNF23 ZNF679 ZNF358 NFATC3 ZNF470 CDX1 ZNF146 ZNF740 NR5A1 CEBPE RORC ZNF568 E2F7 RARB ZNF234 KDM5D SOX10 SPIC RFX5 GMEB1 HNF4A SUB1 PHOX2B ZNF821 FOXN3 GRHL2 OLIG2 ZNF860 MYF5 ZNF597 ZNF223 SSRP1 ZNF705G FOXA1 FOXO1 NR1H2 BCL11B ASCL3 HOXB1 ZNF236 NANOG HOXD1 ZNF418 SIX5 UBP1 CREB3 ZNF274 GLIS2 ZNF101 FOXR1 FOXO3 SMARCE1 HOXD9 KLF2 SIM1 IRX3 FOXP2 AIRE ELF3 ZNF607 HOXA10 ZNF559 DBP ZBTB26 ZNF546 ALX1 HOXA9 EGR2 CDC5L PRDM9 ZNF773 ARID5B DBX1 SOX30 CERS6 OTP LBX1 TRPS1 ZNF83 SHOX2 SP8 PBX2 EVX2 PRRX1 HIVEP1 ZNF366 ZNF548 ZNF486 ZNF214 TUB TSHZ3 ZNF763 NFIB TGIF2LY TCF7L1 ZNF441 ZNF449 DEAF1 ZNF76 ZSCAN32 ZNF285 POU3F3 GATA3 FOXA3 TCF4 ZNF165 IKZF2 BMAL1 ZNF497 CDIP1 IRF6 GBX2 ZNF552 ZNF670 TFDP3 DNAJC1 SOX14 ZNF880 MAF CAMTA1 NR2C2 ZSCAN20 JUNB ZNF573 UBTFL1 MTF1 TBX18 LHX9 THAP3 ZBTB38 IKZF4 STAT6 ZKSCAN1 ZFHX4 ETV6 ZNF592 NPAS2 ESRRA ZNF669 DMRT2 MYT1 ZNF771 ZNF264 BCL11A E2F2 ZNF707 TADA2B NFIL3 ZNF446 IRF1 FOXN2 ZNF628 ZNF235 ZKSCAN5 SP1 NEUROD6 EHF ZNF414 ZNF703 ATOH1 ZNF121 KAT7 ETV4 YY2 ZNF398 PTF1A SP110 CIC OSR2 PRDM13 RBAK HOXB3 POU4F3 TULP1 ZNF467 TBX20 KLF1 SP100 BHLHE40 BMAL2 ZNF837 ZNF174 ZBTB18 SIX2 ZEB1 ZNF682 RFX7 ERF PBX4 ZSCAN5B ZNF502 LBX2 HEY2 TBX21 RCOR2 ZNF611 ARID3A ZNF227 ELF2 THAP2 TRERF1 RARA NFE2L3 GRHL1 ZSCAN12 ERG ASCL2 HES7 THAP5 KLF13 ZNF726 YBX1 ZFP82 E2F4 ZNF217 ZNF408 ESR2 ZNF133 MBD1 ZSCAN21 SRF DPRX ZBTB7C RFX6 RXRA XBP1 GLI3 FOXI2 ZBTB47 ZNF558 FOXS1 TFAP2C SOX12 ZNF273 LIN28A ZNF594 TSC22D1 ZNF44 ZFAT ZNF207 SIX3 ZNF569 HOXC8 NR0B2 ZNF142 ZNF524 HAND1 HOXA4 ZNF841 CUX1 FOXK1 ZNF561 HOMEZ TAL2 ZIM2 DMRTB1 NOBOX STAT2 FOXL2 SP4 GFI1 FOSL2 BCL6 ZBTB8A FOXD3 CEBPG PBRM1 ETS1 ZNF585B ZBTB20 HELT PMS1 ZKSCAN4 ZNF567 ZNF852 FOXH1 ZNF324 NFAT5 ZNF302 ZNF354A ZBED2 GLIS3 ZNF646 CARHSP1 HOXC10 BATF2 FOXF2 ETV3 PAX6 RHOXF2B ZNF671 ZNF677 IRX4 HMGXB4 ZNF181 ZNF436 HLF UBTF RPL23A ZFP1 SREBF2 KLF4 REST EBF1 MLXIP ZNF319 IRF9 DLX5 SALL1 EBF2 NSD2

Column: 41467_2025_66007_MOESM8_ESM.xlsx-Classical_KLF5_peaks-Nearest_Ensembl
Genes (588): CD82 FOS ANKRD52 SLC9A8 ABTB2 ABHD4 SCARB1 ITGA6 CCNO MAP3K13 LBHD2 ZNF365 LAPTM4A PPP3R1 NHLRC2 ZNF233 HRH1 FAM111A TOGARAM1 SRSF7 SEC13 HACD2 TSGA10 PRPS1 LCLAT1 APMAP NOSTRIN FGD6 GTPBP3 ANXA1 PBXIP1 PPP1R3F KCNU1 TRAPPC14 UBR2 MNT RAPGEF3 YWHAG MDK PRELID2 CSNK1A1 PAWR ZNF83 FEM1C ZDHHC6 PPM1G FZD5 ZC3H7A SLC6A20 WSB2 PPP1R16A GRAMD2B TBC1D14 EDN1 ZNF341 TMBIM1 TJP3 AGTR2 CABLES2 PPP1R3B MAEA SEC23B MAPK11 KLLN SNORC PLD1 DDIT4 COTL1 LPP NTN4 ARHGEF4 NUP35 SYPL1 XXYLT1 CTNND1 SHROOM2 SELENOK XPNPEP1 SERPINB1 NR4A2 CCDC138 RIN3 TMSB10 PLEKHG3 UBE2R2 ZFYVE26 CTSB PAX8 PARD6B MBNL1 SETD9 EIF5 ORC2 IQCN TRMT5 CDCP1 PHLDB1 DAD1 GPR37L1 SOST EIF2S2 SRSF10 TXN WASHC4 DUSP7 MDM4 KCNQ2 SERINC5 ABCC1 SLC17A9 HAS2 ACTR5 B4GALT5 ASAP2 ADISSP RET LRRC17 CGRRF1 ESPNL SP100 RHOF CENPA FER FNDC11 SLC23A2 CTAG1B HSPA12B VOPP1 POMGNT2 PDP1 PEX14 COQ2 SMIM29 SUGP2 TMEM43 TRERF1 RPEL1 PROSER2 CLIP2 EDAR PKDCC GRAMD1B PDXK ERI1 NCOR2 DCBLD1 CHRNE SSR3 TMEM158 COX7A2L TP53INP2 HNF4A KLF2 CRCP PIK3CG BTNL8 SLC46A3 PECR TNKS GPAM CFAP61 DEDD2 SPSB1 PPP2R5E ZFAND5 CDC42EP4 NT5DC3 MYO15B TXNRD1 EFNB1 FCHO2 RIOX1 BAIAP2 INAVA MYBPC3 LAMA3 IGF2BP3 GTF2A1 MIA2 S100A10 PTPRR DERL1 BCAR3 PNPLA6 KDELR2 ZNF608 TMC5 OAZ1 BMP4 PSAP SEL1L E2F8 SDC1 SYF2 ARID5A GADD45B PPP2R2A ARRB1 SACK1C GAST ZFP36L2 LLGL2 METRNL ZNF431 STAT1 STARD13 TATDN2 PPP1R3D TSPAN17 FOXL1 PPA1 DOCK1 GCOM1 RPRML ANKRD46 SORCS2 LOC102724428 SLC22A3 TMSB4X ZNF860 RUBCN LRRFIP1 CRB2 VSIG10 FDX1 CIRBP MZB1 ABCB11 TNFRSF1A PCDH1 COX16 VAV2 SLC38A2 SLC25A28 LGALS3 CAMLG HIP1R MEF2D ISYNA1 TM7SF3 MAPKAP1 SRRM3 DCP2 ETS1 XPNPEP2 KCTD5 IDI1 VGF FBXO45 MXD1 ERO1A RHOB TTC7A MIER3 NDUFB7 UEVLD RAD18 TMEM41A RBM41 PGC IRF2BP1 AMIGO2 PTMA MRPL44 EXT1 CCDC174 GPT SSUH2 OTOP2 UPK2 TMED10 FAM161A TLE2 C1orf52 TSEN2 HSP90AA1 INO80D DAB2IP LAMA5 ECT2 CST3 HNF4G DYRK1A MAPK1IP1L JSRP1 VAMP8 GPR35 CORO1C PTCD2 MKRN2 EDF1 NEDD4L ELOB ADRA1B AP3D1 DNAJB1 SPINK4 FAM241B SIRT6 MRPL33 SEC22C ELK3 EPS8L3 MYC MAPK3 PLK2 DDAH1 ATP6V1G3 SEC23IP PLAT RSU1 DLL3 PPP1R12B KDM4B HNRNPA0 CNPY1 GPC1 MTA3 SLC22A2 PHLDA1 YPEL5 KRCC1 TNFRSF21 QPCT LGMN SYNE3 ANKRD40 ASB1 GET1 ARHGAP21 VPS37D GDAP1 MACROH2A1 ZBTB46 NEDD1 ZNF395 AKR1B1 DGAT1 TGM3 NUDCD3 ANKLE2 CALM2 INF2 IL17RC UQCC6 IWS1 SAR1B RESF1 PMEPA1 STARD8 SLCO4A1 SPINT3 AQP11 SLC41A2 RAI1 LAMC2 IL32 HSPB1 HIBADH TRIB1 SLC15A1 FAM9C OSM HES1 CETP POF1B SH3GL1 GJB4 SPAG16 ANO6 ITGB2 ACOT9 ZMYND8 RITA1 PAM SH3BGRL2 SH2B2 UVSSA RNF25 METRN ARHGAP45 VPS11 SMAD3 CEP295NL RHPN2 TTI1 TBL1X TEP1 DEPDC4 CIAPIN1 B3GALT5 FOSL1 MTFR1 TSC22D4 SACK1A OMP KIF3C ALLC INO80C NR2F2 IFNLR1 CEP83 TEX35 CXXC5 TP53I3 SLC52A3 STPG4 TRNP1 KRT18 KANSL1L ADNP PCYT1A SCHIP1 GSN IRAK4 CEBPA PWWP2A LIPH RNF44 RSPH1 PSRC1 MUC17 CUL4B SLC4A9 PTGDR2 MLXIPL SLC25A43 RALB JUND GATA5 ELF4 CHKA ELP5 SLC39A6 GPD2 GALC FHL2 MCFD2 TPMT MLXIP CUX1 CRIP1 ABR UHRF1 CCDC112 TM4SF4 MINK1 KRT8 CFAP53 CPM MYOM3 TXK TRAK1 TRAF4 CLDN14 RBCK1 SLF2 STK32C MRGBP CCZ1 LHFPL2 ASCC1 DCP1A TLDC2 THRA SLC45A4 ARHGAP23 EGFL6 WARS1 CAV3 CENPO MYOF AP1M1 DST TAF1B SRGAP1 RMI1 PPARG DYNC1LI1 CHMP4C ETS2 FADD AP1AR MAPK13 PLB1 SOWAHC LSG1 PTGR3 PWWP2B MSH3 SNCG FGF3 LGALS4 CLEC16A SLC25A36 ANXA3 RCAN1 SLC17A5 PTPN12 BIRC7 FOSL2 CBR3 RBM3 ROCK2 AKR1C4 MACF1 TCTN2 CNOT1 FKBP9 ADAM17 ME3 MTMR3 PTTG1IP GTF2IRD2B CDHR2 PHYKPL DDX55 DCTN6 VILL MRPS35 CMC1 MLPH RPH3AL ARHGAP12 TRIM47 PBX4 EIPR1 CMIP ADAP1 SPTBN1 DUSP4 RALA NT5DC4 TMEM39A SPTLC2 PANK3 CGB8 CGN CLDN7 GDA TIAM2 HSPG2 FBXO32 UBE2V1 UBE2F UPK1B STARD7 AP1S3 MYL12A ARHGAP32 IRS1 CDK6 TUBA3E TMEM253 TUBB6 HDHD2 TIMCC ACTR3 SERPINH1 DNAJC22 BFAR CSRNP1 MOGAT3 OSBPL1A ANK1 RAB5A C12orf43 KCTD7 DAAM1 DRC9 SERPINE1 PRDM11 MBP ANXA4 YTHDC2 IGFBP4 ZDHHC17 CDH17 MANBAL FAM156B TCF7L2 FOXO3 DENND3 STON2 CLASP2 STK39 CSTB COBL

Column: 41467_2025_66007_MOESM8_ESM.xlsx-Classical_KLF5_peaks-Gene_Name; 41467_2025_66007_MOESM13_ESM.xlsx-Sheet1-Classical_KLF5_peaks
Genes (588): STARD13 FBXO32 IL17RC SLC41A2 MRPS35 MEF2D CDC42EP4 SMAD3 SLC22A3 HACD2 PDXK NHLRC2 ANKRD52 GRAMD1B RAD18 ANK1 RHPN2 TOGARAM1 RMI1 PRELID2 LPP PLEKHG3 VOPP1 ZFAND5 NDUFB7 STAT1 TCF7L2 MTMR3 OTOP2 TXNRD1 ABCB11 ARHGAP45 COQ2 TRAPPC14 MRGBP KDELR2 LLGL2 TTC7A VGF SH3GL1 ZBTB46 LGALS4 NEDD1 TIMCC PROSER2 SH3BGRL2 ARHGAP21 CHRNE SLC25A43 ORC2 TRERF1 SHROOM2 TMSB4X SNORC SRRM3 DCTN6 SPTBN1 E2F8 IL32 EDAR ZC3H7A CABLES2 SLC17A5 HSPG2 PAX8 FDX1 PMEPA1 RNF44 XPNPEP2 FGD6 INAVA BFAR IFNLR1 POF1B RAI1 ANO6 RBM3 NR4A2 ISYNA1 RBM41 AKR1B1 SOST CENPO ELF4 B3GALT5 DCBLD1 NT5DC3 MTA3 SPINT3 PWWP2B RCAN1 RSU1 ACTR3 PLB1 CCNO MBNL1 SYPL1 DCP2 TP53INP2 MAP3K13 RAB5A NOSTRIN IDI1 PTCD2 UBE2V1 KDM4B DUSP7 RITA1 CLASP2 HNRNPA0 PPP1R16A ITGB2 PDP1 CRCP NUDCD3 LIPH CTAG1B PTMA WARS1 TGM3 RET HSPB1 FOXL1 FOSL2 ARHGAP32 CAMLG MXD1 SLCO4A1 FOXO3 EXT1 IRS1 CST3 TRIM47 SPSB1 TRAK1 TSGA10 ABR CDCP1 ZDHHC17 SACK1C STK32C PEX14 IWS1 ATP6V1G3 LSG1 SLC45A4 INO80D PRPS1 ELP5 ELK3 PWWP2A OMP ASCC1 AGTR2 FZD5 B4GALT5 ZNF395 DDIT4 LGMN HES1 QPCT CCZ1 DUSP4 MZB1 CRIP1 ARRB1 MAPK13 ERO1A GPT DAD1 CCDC138 CIAPIN1 APMAP ZFYVE26 TXN NCOR2 SLC52A3 ZNF365 MINK1 MBP SERPINB1 PAM KRT8 CALM2 TPMT FGF3 CSNK1A1 LRRFIP1 MLPH MYOM3 TCTN2 LAPTM4A ETS2 KCNU1 OSBPL1A KCTD7 MNT CAV3 SLC22A2 PCYT1A ABTB2 DEDD2 RALB CDH17 HIBADH SPINK4 CSRNP1 STK39 FBXO45 KIF3C DDAH1 MTFR1 CFAP61 DAAM1 PARD6B LRRC17 ZNF341 LAMC2 ZFP36L2 RBCK1 CLDN7 FAM161A AP1S3 RALA DST MRPL44 FHL2 CRB2 C1orf52 SORCS2 TSPAN17 PSRC1 MLXIP PANK3 AMIGO2 RHOF SRGAP1 GALC TAF1B KRCC1 HNF4A LAMA3 TTI1 LHFPL2 ANKLE2 MYOF ASB1 LAMA5 SLC46A3 VAMP8 YWHAG ZMYND8 SLC39A6 ME3 RPRML PSAP ANXA1 MAPKAP1 PTGDR2 ELOB MAPK3 MIER3 PBX4 CBR3 TLE2 SCARB1 UVSSA PPP2R2A CPM PPP1R3D PPA1 CEP295NL CCDC112 SPAG16 CUL4B SERPINE1 ZNF608 ERI1 GPAM TUBA3E MACF1 TM4SF4 FAM111A SH2B2 LGALS3 CHMP4C CMIP IQCN CETP HRH1 ADAP1 UPK2 SERPINH1 PAWR SYNE3 ARHGEF4 PPP1R3B DRC9 MDM4 CMC1 ETS1 YTHDC2 UBE2R2 NTN4 SRSF7 TMEM41A KRT18 TBC1D14 CDK6 PPP2R5E ITGA6 SLF2 SEL1L COBL GPR35 ROCK2 SMIM29 RSPH1 PBXIP1 SSR3 ECT2 ANXA3 DAB2IP SP100 MAPK1IP1L PTPRR GDA DCP1A ESPNL OSM RPEL1 GRAMD2B MLXIPL PHLDB1 TMC5 SIRT6 MKRN2 YPEL5 VSIG10 VAV2 FOS UQCC6 DLL3 VPS37D PKDCC SAR1B CSTB TMEM43 C12orf43 ANKRD46 PPP1R12B PLD1 ADNP CLIP2 HSPA12B FER WASHC4 IGFBP4 TM7SF3 NUP35 IGF2BP3 ARID5A MAPK11 TSC22D4 FOSL1 CIRBP CENPA CLDN14 PECR ACOT9 SRSF10 CGRRF1 RNF25 BCAR3 BTNL8 CXXC5 CGB8 TATDN2 MAEA SLC17A9 NT5DC4 CNOT1 SEC13 SLC4A9 GCOM1 MRPL33 PIK3CG GATA5 KANSL1L ZNF860 AP3D1 GPC1 DGAT1 SYF2 ABCC1 MOGAT3 GJB4 UEVLD INF2 PPM1G GTF2IRD2B AQP11 CDHR2 TSEN2 CGN SLC25A36 BMP4 HAS2 KCTD5 DERL1 CTSB STARD7 TRAF4 HNF4G PPP1R3F ALLC STON2 AKR1C4 SEC23IP OAZ1 GDAP1 UBR2 TMEM39A ABHD4 KLLN AP1AR DYRK1A PLAT ARHGAP12 METRNL SACK1A HIP1R EGFL6 UHRF1 CHKA FCHO2 TNFRSF1A PTTG1IP HDHD2 PLK2 FAM9C PTPN12 MANBAL COTL1 PRDM11 FADD ZDHHC6 FEM1C PHLDA1 RIN3 SOWAHC GSN ARHGAP23 SLC25A28 MUC17 TRNP1 CNPY1 MYBPC3 TUBB6 ZNF83 MIA2 TXK SLC6A20 TLDC2 JSRP1 NR2F2 CCDC174 SLC23A2 BIRC7 SLC38A2 RPH3AL TMSB10 TP53I3 S100A10 TRIB1 GTPBP3 PPP3R1 TMED10 MYL12A SETD9 TEP1 POMGNT2 PNPLA6 ACTR5 PPARG TEX35 KLF2 CORO1C FNDC11 ASAP2 DOCK1 PGC IRAK4 SPTLC2 PHOSPHO2-KLHL23 XPNPEP1 GTF2A1 NEDD4L UPK1B DNAJC22 EDN1 GAST FAM241B DEPDC4 AP1M1 ADRA1B EIF2S2 ADAM17 INO80C LCLAT1 SUGP2 RUBCN RESF1 CD82 PHYKPL MSH3 MACROH2A1 WSB2 IRF2BP1 SCHIP1 SERINC5 SDC1 SLC15A1 TJP3 EDF1 SEC22C GADD45B TMEM158 TMBIM1 CUX1 RIOX1 HSP90AA1 CLEC16A PCDH1 TMEM253 RHOB EPS8L3 VPS11 SLC9A8 CFAP53 SELENOK THRA CTNND1 ADISSP STARD8 FKBP9 RAPGEF3 GPD2 SEC23B UBE2F PTGR3 METRN XXYLT1 GPR37L1 DDX55 ZNF233 MDK COX16 JUND CEBPA EIPR1 TNFRSF21 LBHD2 VILL ANXA4 TRMT5 MCFD2 MYO15B KCNQ2 COX7A2L EFNB1 SNCG TBL1X EIF5 FAM156B DENND3 GET1 CEP83 TIAM2 MYC BAIAP2 SSUH2 DYNC1LI1 ZNF431 TNKS DNAJB1 ANKRD40 STPG4
